Gene lists read by software from the paper's tables and supplementary files (Rummagene). Names were converted to human gene symbols, whatever the organism studied; row order is not kept.

Genes (19): PRDX5, TXN, TXNRD1, HMOX1, GPX4, CBS, XDH, GCLC, MPST, SOD2, SIRT3, PRDX3, SIRT1, SOD3, NCF1, TXNIP, SOD1, CYBA, GAPDH
Column: FSB2-39-e70899-s001.docx-1-Protein

Paper: PMC12329644
